Paper: PMC11385820
Source: Rummagene, which extracts columns of genes from supplementary tables. Genes are given as human symbols even where the study used another organism, and not in the table's order.

Column: 12884_2024_Article_6782.nxml-Table_4-Pathogenic_genes
Genes (5): COL1A1 L1CAM MUSK OFD1 KMT2D
